Paper: PMC5655668 (part 3 of 3)
Gene lists read by software from the paper's tables and supplementary files (Rummagene). Names were converted to human gene symbols, whatever the organism studied; row order is not kept.

Column: 41467_2017_1153_MOESM4_ESM.xlsx-paclitaxel-symbol
Caption: We developed a meta-analysis pipeline enabling identification of molecular features predictive of sensitivity to **1**  Supplementary Data 1
Genes (267): ABCB1, ABCB4, ABTB1, ACOT6, ADAMTS8, AGR3, AKR1B10, AKR1E2, ANK2, ANKRD24, ANP32B, ARFGEF2, ARHGAP6, ARL1, ASCC1, ASTN1, ATP13A4, ATP1B1, BYSL, C18orf32, C9orf78, CACNA1A, CADM1, CARS2, CASQ1, CCDC152, CCDC198, CCDC30, CCDC77, CCNB2, CDC45, CDCA4, CENPH, CENPS, CENPW, CGRRF1, CHAF1A, CHFR, CHRAC1, CLK3, CNTN3, COPS7B, COPZ2, CPEB4, CTTNBP2, CYP4F11, CYREN, DAPK1, DDX39A, DDX39B, DNAJB2, DQX1, DSCAML1, DTYMK, DUS3L, DUT, DYNLT3, ECHDC3, EDNRB, EEF1B2, EEF1G, EIF3E, ELAPOR1, ELMO2, ENPP5, EPB41L4A, ERLEC1, ESPNL, EVA1A, FAM149A, FAM174A, FANCD2, FANCE, FCHO1, FGFR2, FHOD3, FOLR3, GDPD5, GMNN, GNB5, GNPTG, GOSR2, GPC6, GPR6, GRIA3, GRID1, GRIK4, GTF3C5, GYPA, H2AZ1, HCFC1R1, HIVEP3, HMGN4, HNF1B, HS3ST6, HSD3B1, HSPG2, HTR7, HTRA3, IMPDH2, IRF9, ISL2, ITGA9, ITGB3, ITPRIP, KIF2A, KLHDC9, KRT13, KRT17, LHFPL5, LIG1, LIG3, LINGO2, LRP2, LRRC46, LYRM9, M1AP, MAGED2, MAGOH, MAP3K4, MARCHF2, MCM7, MED30, METAP2, MFAP3, MFAP5, MIEN1, MND1, MRPL16, MUC4, NALF1, NAPA, NEURL1, NPEPPS, NR2C2, NRXN1, NSG2, NUDT1, OR8D2, OR8G1, ORC1, ORMDL3, PACSIN2, PAMR1, PARP8, PBK, PCLAF, PGBD5, PHB2, PIPOX, PLA1A, PLCB3, PLEKHD1, PLEKHG5, POLD1, POLQ, POLR1D, POLR1H, PPP1R9A, PRDX1, PREPL, PRICKLE2, PRR9, PTCD3, PTHLH, PTPRK, PTPRN2, QTMAN, RAD51, RARA, RBM34, RCOR3, RFC2, RFWD3, RICTOR, RNASEH2B, RPL10A, RPL12, RPL14, RPL18, RPL24, RPL27, RPL29, RPL30, RPL32, RPL35, RPL36, RPL36A, RPL36A-HNRNPH2, RPL38, RPL39, RPL41, RPL5, RPL6, RPL7A, RPL8, RPP40, RPS10, RPS10-NUDT3, RPS12, RPS14, RPS15, RPS17, RPS18, RPS2, RPS20, RPS24, RPS4X, RPS8, RPS9, RPSA, RPSA2, RTL8C, RUNDC3B, SBK2, SCGB1D2, SCGB2A1, SCIN, SCUBE2, SDHAF3, SEC31A, SEH1L, SEMA6D, SHC2, SIL1, SLC3A1, SLC9D1, SNRNP70, SNRPB, SNRPD2, SPHK1, SRSF3, SS18L2, ST3GAL5, STOML2, STX10, STXBP6, SUCO, SUV39H1, TAF9, TCOF1, TG, TICRR, TIMM8A, TKT, TMEM255B, TMOD2, TMPO, TNFAIP1, TONSL, TOP1MT, TPCN1, TRIM14, TRIM28, TST, UBA52, UBN1, UCP2, UGT1A6, UHRF1, UHRF2, WRAP53, ZFAND1, ZFP3, ZNF512B, ZNF589, ZNFX1

Column: 41467_2017_1153_MOESM4_ESM.xlsx-paclitaxel-gene_id
Caption: We developed a meta-analysis pipeline enabling identification of molecular features predictive of sensitivity to **1**  Supplementary Data 1
Genes (269): ABCB1, ABCB4, ABTB1, ACOT6, ADAMTS8, AGR3, AKR1B10, AKR1E2, ANK2, ANKRD24, ANP32B, ARFGEF2, ARHGAP6, ARL1, ASCC1, ASTN1, ATP13A4, ATP1B1, BYSL, C18orf32, C4orf54, C9orf78, CACNA1A, CADM1, CARS2, CASQ1, CCDC152, CCDC198, CCDC30, CCDC77, CCNB2, CDC45, CDCA4, CENPH, CENPS, CENPW, CGRRF1, CHAF1A, CHFR, CHRAC1, CLK3, CNTN3, COPS7B, COPZ2, CPEB4, CTTNBP2, CYP4F11, CYREN, DAPK1, DDX39A, DDX39B, DNAJB2, DQX1, DSCAML1, DTYMK, DUS3L, DUT, DYNLT3, ECHDC3, EDNRB, EEF1B2, EEF1G, EIF3E, ELAPOR1, ELMO2, ENPP5, EPB41L4A, ERLEC1, ESPNL, EVA1A, FAM149A, FAM174A, FANCD2, FANCE, FCHO1, FGFR2, FHOD3, FOLR3, GDPD5, GMNN, GNB5, GNPTG, GOSR2, GPC6, GPR6, GRIA3, GRID1, GRIK4, GTF3C5, GYPA, H2AZ1, HCFC1R1, HIVEP3, HMGN4, HNF1B, HS3ST6, HSD3B1, HSPG2, HTR7, HTRA3, IMPDH2, IRF9, ISL2, ITGA9, ITGB3, ITPRIP, KIF2A, KLHDC9, KRT13, KRT17, LHFPL5, LIG1, LIG3, LINGO2, LOC102724560, LRP2, LRRC46, LYRM9, M1AP, MAGED2, MAGOH, MAP3K4, MARCHF2, MCM7, MED30, METAP2, MFAP3, MFAP5, MIEN1, MND1, MRPL16, MUC4, NALF1, NAPA, NEURL1, NPEPPS, NR2C2, NRXN1, NSG2, NUDT1, OR8D2, OR8G1, ORC1, ORMDL3, PACSIN2, PAMR1, PARP8, PBK, PCLAF, PGBD5, PHB2, PIPOX, PLA1A, PLCB3, PLEKHD1, PLEKHG5, POLD1, POLQ, POLR1D, POLR1H, PPP1R9A, PRDX1, PREPL, PRICKLE2, PRR9, PTCD3, PTHLH, PTPRK, PTPRN2, QARS1, QTMAN, RAD51, RARA, RBM34, RCOR3, RFC2, RFWD3, RICTOR, RNASEH2B, RPL10A, RPL12, RPL14, RPL18, RPL24, RPL27, RPL29, RPL30, RPL32, RPL35, RPL36, RPL36A, RPL36A-HNRNPH2, RPL38, RPL39, RPL41, RPL5, RPL6, RPL7A, RPL8, RPP40, RPS10, RPS10-NUDT3, RPS12, RPS14, RPS15, RPS17, RPS18, RPS2, RPS20, RPS24, RPS4X, RPS8, RPS9, RPSA, RTL8C, RUNDC3B, SBK2, SCGB1D2, SCGB2A1, SCIN, SCUBE2, SDHAF3, SEC31A, SEH1L, SEMA6D, SHC2, SIL1, SLC3A1, SLC9D1, SNRNP70, SNRPB, SNRPD2, SPHK1, SRSF3, SS18L2, ST3GAL5, STOML2, STX10, STXBP6, SUCO, SUV39H1, TAF9, TCOF1, TG, TICRR, TIMM8A, TKT, TMEM255B, TMOD2, TMPO, TNFAIP1, TONSL, TOP1MT, TPCN1, TRIM14, TRIM28, TST, UBA52, UBN1, UCP2, UGT1A6, UHRF1, UHRF2, WRAP53, ZFAND1, ZFP3, ZNF512B, ZNF589, ZNFX1

Column: 41467_2017_1153_MOESM6_ESM.xlsx-17-AAG-Unnamed_1; 41467_2017_1153_MOESM6_ESM.xlsx-17-AAG-Unnamed_11
Caption: validation of drug response biomarkers in fully independent datasets has been shown to be challenging27–**3**  Supplementary Data 3
Genes (13): ABCC2, BACH2, BEX2, CYP4F11, ENPP5, GPR37L1, IGFBPL1, PCLO, RRAGD, SHC1, SLC25A42, ZBTB22, ZNF727

Column: 41467_2017_1153_MOESM6_ESM.xlsx-Nutlin-3-symbol; 41467_2017_1153_MOESM6_ESM.xlsx-Nutlin-3-gene_id
Caption: validation of drug response biomarkers in fully independent datasets has been shown to be challenging27–**3**  Supplementary Data 3
Genes (22): AGO1, ATG5, ATP5MC2, DDB2, EDA2R, EEF1E1, FLRT3, GNAI3, HSPB6, ICE2, MAGI3, MDM2, PCDHAC2, PHLDA3, PITHD1, REV1, RPH3AL, RPL30, RTCA, TMEM121, TP53I3, UBE3D

Column: 41467_2017_1153_MOESM6_ESM.xlsx-Sorafenib-symbol; 41467_2017_1153_MOESM6_ESM.xlsx-Sorafenib-gene_id
Caption: validation of drug response biomarkers in fully independent datasets has been shown to be challenging27–**3**  Supplementary Data 3
Genes (44): ANKS3, ARRB2, BCAS1, BLOC1S3, CABLES2, CACNG4, CALML5, CAMK1D, CFAP45, CHKA, CLYBL, CNBP, CRCP, DUSP6, EPHA1, FHL3, FLYWCH1, FRG1, FUT8, GNB2, GPRC5B, KIZ, KRT8, MAP3K9, MBD6, MKRN1, MRPL13, NR1D2, NUDT7, RALGPS1, RHPN2, RPL6, RPS3A, SACM1L, SNUPN, SOX2, STT3B, SYT7, TAF9, TBL2, TCTA, TLE6, TMCO6, UBN1

Column: 41467_2017_1153_MOESM6_ESM.xlsx-paclitaxel-symbol
Caption: validation of drug response biomarkers in fully independent datasets has been shown to be challenging27–**3**  Supplementary Data 3
Genes (59): AGR3, ARL1, BYSL, C18orf32, CCDC152, CDCA4, DNAJB2, DTYMK, DUT, ELAPOR1, ELMO2, ENPP5, EPB41L4A, FAM174A, GMNN, HMGN4, HS3ST6, IMPDH2, ITPRIP, KLHDC9, LRP2, MAGED2, MAGOH, MARCHF2, MCM7, MED30, NUDT1, ORC1, ORMDL3, PCLAF, PLCB3, RPL10A, RPL12, RPL14, RPL18, RPL36, RPL36A, RPL36A-HNRNPH2, RPL5, RPL7A, RPS10-NUDT3, RPS12, RPS18, RPS20, RPS4X, RPS8, RPS9, RPSA, RPSA2, SCGB1D2, SCGB2A1, SCUBE2, SDHAF3, SNRPB, SNRPD2, TICRR, TIMM8A, TOP1MT, UHRF2

Column: 41467_2017_1153_MOESM6_ESM.xlsx-paclitaxel-gene_id
Caption: validation of drug response biomarkers in fully independent datasets has been shown to be challenging27–**3**  Supplementary Data 3
Genes (58): AGR3, ARL1, BYSL, C18orf32, CCDC152, CDCA4, DNAJB2, DTYMK, DUT, ELAPOR1, ELMO2, ENPP5, EPB41L4A, FAM174A, GMNN, HMGN4, HS3ST6, IMPDH2, ITPRIP, KLHDC9, LRP2, MAGED2, MAGOH, MARCHF2, MCM7, MED30, NUDT1, ORC1, ORMDL3, PCLAF, PLCB3, RPL10A, RPL12, RPL14, RPL18, RPL36, RPL36A, RPL36A-HNRNPH2, RPL5, RPL7A, RPS10-NUDT3, RPS12, RPS18, RPS20, RPS4X, RPS8, RPS9, RPSA, SCGB1D2, SCGB2A1, SCUBE2, SDHAF3, SNRPB, SNRPD2, TICRR, TIMM8A, TOP1MT, UHRF2

Column: 41467_2017_1153_MOESM6_ESM.xlsx-AZD6244-symbol; 41467_2017_1153_MOESM6_ESM.xlsx-AZD6244-gene_id
Caption: validation of drug response biomarkers in fully independent datasets has been shown to be challenging27–**3**  Supplementary Data 3
Genes (17): CLDN1, CLSTN2, CTNND2, ELAPOR1, EOGT, ERO1A, HES2, HMGA2, IGF2BP2, ITGA6, LAMB3, NDFIP2, PHF8, RGS20, SERPINB5, SH3TC2, WDR24

Column: 41467_2017_1153_MOESM6_ESM.xlsx-Erlotinib-symbol; 41467_2017_1153_MOESM6_ESM.xlsx-Erlotinib-gene_id
Caption: validation of drug response biomarkers in fully independent datasets has been shown to be challenging27–**3**  Supplementary Data 3
Genes (12): ANKRD30B, CDH3, DMKN, GJB3, GPRIN2, GSDMC, ITGB4, ITGB6, MST1R, RIPK4, SLC37A2, TACSTD2
